Paper: PMC7467329
Gene lists read by software from the paper's tables and supplementary files (Rummagene). Names were converted to human gene symbols, whatever the organism studied; row order is not kept.

Column: pone.0232644.s008.xlsx-Druggability_list-Unnamed_1
Caption: provide an overview of the solute carrier (SLC) family of transporters (Fig 6 and **S8 File**)  Solute Carrier Protein (SLC) prioritization list.(XLSX)  Click here for additional data file
Genes (410): SLC25A38, SLC30A1, SLC22A1, SLC22A24, SLC2A10, SLC39A9, LETM2, SLC2A13, SLC30A5, SLCO5A1, SLC12A3, SLC9B2, SLC35F6, SLC23A1, SLC39A7, SLC35G6, SLC25A43, SLC13A5, SLC26A5, SLC52A1, SLC35D1, SLCO3A1, SLC2A8, SLCO2A1, SLC39A11, SLC4A11, SLC7A11, SLC5A2, SLC6A11, SLC12A7, SLC25A31, SLC3A1, SLC7A4, SLC7A3, SLC6A19, SLC16A4, SLC34A3, SLC41A3, SLC17A3, SLC36A2, UCP2, SLC12A5, SLC25A30, SLC4A5, SLC28A3, SLC8A2, SLC15A2, SLC35A2, SLC2A7, SLC27A5, SLC38A10, SLC44A1, SLC16A5, CTNS, SLC29A1, SLC41A1, SLCO1C1, SLC30A7, SLCO4A1, SLC2A2, SLC4A2, SLC19A2, SLC11A1, SLC9A1, SLC6A6, UCP1, SLC36A3, SLC6A17, SLC25A39, SLC49A3, SLC7A10, SLC45A4, SLC9A4, SLC7A13, SLC6A14, SLC25A13, SLC26A2, SLC35D2, SLC35E4, SLC48A1, SLC46A1, SLC12A1, SLC22A15, SLC25A35, SLC27A3, SLC22A8, SLC24A1, SLCO2B1, SLC29A4, SLC4A1, SLC5A5, SLC25A45, SLC12A2, SLC25A14, SLC25A34, SLC4A9, SLC3A2, SLC9A7, XPR1, SLC47A1, LETM1, SLC8B1, SLC52A3, SLC39A6, SLC44A4, SLC17A9, SLC35B4, SLC39A8, SLC25A1, FLVCR2, SLC2A12, SLC30A9, SLC13A2, SLC39A3, SFXN1, SLC38A6, SLC12A6, MPDU1, SLC29A2, SLC66A2, SLC38A7, SLC25A21, SLC16A11, SLC25A42, SLC12A9, SLC6A12, SLC25A15, SLC38A3, SLC7A6, SLC15A5, ANKH, SLC26A4, SLCO1B3, SLC28A1, SLC7A8, SLC38A8, SLC30A10, SLC39A10, SLC25A44, SLC18B1, RHCG, SLC35G1, SLC5A9, SLC35F4, SLC29A3, SLC25A36, SLC41A2, SLC43A1, SLC9A8, SLC25A47, SLC46A2, SLC25A18, SLC25A3, SLC17A4, SLC22A9, SLC16A3, SLC35C1, SLC17A8, SLC6A18, SLC2A6, SLC16A14, SLC38A5, SLC25A37, SLC16A10, SLC37A4, SLC10A4, SLC9A3, SLC22A3, SLC1A4, SLC12A8, SLC25A17, SLC25A6, SLC13A4, SLC35F2, SLC38A1, SLC66A3, SLC16A6, SLC9A5, SLC30A6, RHAG, SLC22A2, SFXN2, SLC6A1, SLC45A1, SLC25A27, SLC6A5, SLC6A3, SLC6A8, SLC28A2, SLC19A1, SLC30A4, SFXN5, SLC7A7, SLC43A2, SLC33A1, SLC26A6, SLC10A7, SLC2A4, SLC6A9, SLC25A40, SLC23A3, SLC35G3, SLC36A4, SLC25A25, SLC2A3, SLC4A7, SLC20A1, SLC30A8, SLC11A2, SLC20A2, SLC12A4, SLC6A2, SLC17A7, FLVCR1, SLC34A1, SLC39A4, SLC10A6, NPC1L1, SLC22A6, SLC7A2, SLC1A5, SLC22A12, SLC32A1, SLC22A10, SLC8A3, SLC34A2, SLC35G4, UCP3, SLC25A2, SLC25A16, SLC25A53, SLC52A2, SLC25A4, SLC25A24, SLC5A11, MPC1, SFXN4, SLC5A4, SLC4A10, SLC39A1, SLC5A6, SLC25A12, SLC35A4, SLC4A8, SLC16A9, SLC13A1, SLC24A2, SLC35H1, SLC30A3, SLC26A7, SLC9A9, SLC38A4, SLC25A48, SLC10A2, SLC35B1, SLCO4C1, SLC5A10, SLC18A2, SLC7A1, SLC23A2, SLC22A4, SLC25A10, SLC10A1, SLC22A5, SLC9C1, SLCO6A1, SLC17A1, SLC18A3, SLC39A12, SLC31A1, SLC17A5, SLC39A13, SLC2A14, SLC35E2B, RHBG, SLC26A11, SLC2A5, SLC35B2, SLC1A2, NIPA2, SLC35G5, SLC47A2, SLC17A2, SLC6A7, SLC35F5, SLC8A1, SLC5A8, SLC35F1, SLC25A51, SLCO1A2, SLC2A1, SLC35E3, SLC22A13, SLC9A6, SLC1A6, SLC25A41, SLC25A32, SLC5A1, SLC49A4, SLC15A4, SLC50A1, SLC22A14, SLC30A2, SLC9A2, SLC44A3, SLC14A2, SLC35E1, SLC25A5, SLC22A25, SLC22A16, SLC36A1, SLC25A23, SLC35D3, SLC25A33, SLC17A6, SLC7A5, SLC19A3, SLC25A11, SLC26A3, SLC31A2, SLC25A20, SLC37A3, SLC22A17, SLC16A1, SLC67A1, SLC25A46, SLC35A5, SLC5A12, SLC22A23, SLC26A1, SLC44A5, SLC10A5, SLC24A5, SLC16A13, SLC39A14, SFXN3, SLC51B, SLC24A3, SLC6A16, MTCH2, SLC6A20, SLC35B3, SLC45A3, MPC2, SLC18A1, SLC26A8, SLC16A12, SLC26A9, SLC4A3, SLC27A6, SLC66A1, SLC38A9, SLC16A2, SLCO1B1, SLC1A7, SLC37A2, SLC14A1, SLC27A2, SLC15A1, SLC22A11, SLC27A1, NPC1, SLC13A3, SLC7A14, SLC16A8, SLC25A22, SLC35G2, SLC16A7, SLC46A3, MTCH1, SLC25A26, SLC22A7, SLC15A3, SLC2A9, SLC24A4, SLC40A1, MPC1L, SLC38A11, SLC35A1, SLC25A28, SLC2A11, SLC51A, SLC25A29, SLC25A19, SLC39A2, SLC1A3, SLC6A15, LETMD1, NIPA1, SLC39A5, SLC9B1, SLC4A4, SLC6A13, SLC35A3, SLC9C2, SLC38A2, SLC5A7, SLC1A1, SLC25A52, SLC35F3, SLC44A2, SLC5A3, SLC43A3, SLC7A9, SLC6A4, SLC27A4, SLC22A31, SLC45A2, SLC37A1, SLC10A3

Column: pone.0232644.s002.xlsx-Pockets-Unnamed_3
Caption: The excel document (**S2 File**)  Example of single mode output.Output from the single mode for the gene BACE1.(XLSX)  Click here for additional data file
Genes (9): EXOSC1, EXOSC9, EXOSC10, AIMP1, EXOSC2, EXOSC6, EXOSC8, TPPP3, MRPL28

Column: pone.0232644.s006.xlsx-Druggability_list-Unnamed_1; pone.0232644.s007.xlsx-Druggability_list-Unnamed_1
Caption: with the list of targets and the calculated area-specific, tractability prediction and MPO scores (**S6**)  AMP-AD nominated list—Medicinal chemistry ranking.(XLSX)  Click here for additional data file
Genes (95): NUPR1, STX1A, MEF2C, NR1H4, GABRA1, TGFBR2, SYT12, RABEP2, SGPL1, PPP3CA, NPM3, MAF1, IL10RA, GABRB2, TIMP3, ATP6V1A, MDK, SPTLC3, ALK, PLXNB1, KLF15, RTN4, CDYL, GJA1, SGPP1, ADAM9, NR1H3, INPP5D, REST, SLC4A10, IL10, PTN, TYROBP, ITPK1, SCG3, CSF1, HSPB1, NEFL, SYNPO, PREPL, ABCA7, SLC2A8, BAIAP2, NRN1, RAB3A, ERBB3, RXRA, HDAC1, SEPTIN5, MDH1, SYNGAP1, VGF, SLC30A3, PLCG2, IGFBP5, STXBP5L, AP2B1, PLXNA1, C1QTNF4, CYP3A43, ELAVL4, CFI, CRH, CXCL10, TLR5, PAFAH1B3, SCN2A, TGFB1, PPARA, FCER1G, CFH, CSF1R, GRIN2A, PLEC, CDH22, HSPB2, HABP4, GFAP, BSN, LPIN1, MSN, DLG2, PAK1, MGST3, SULT2A1, NR1H2, TREM2, SPCS1, FCGR1A, ATP2B1, RPH3A, CD44, PLCB1, S1PR1, AK4
